Gene lists read by software from the paper's tables and supplementary files (Rummagene). Names were converted to human gene symbols, whatever the organism studied; row order is not kept.

Genes (707): NT5E LAMP2 C1QTNF3 PSMC4 TXNRD1 SERPINF2 TSG101 PSMA5 SNRPB ACTN4 PSMD1 ARF4 PCOLCE ADGRF5 SAMD9 H3C12 HSPA8 CACNA2D1 C5 HSPA5 PGM1 LOXL2 ATP1A1 PGD MOXD1 TLN1 MFAP4 RHOA CTSC CCT5 PLSCR1 GDI2 MYO7B CCDC47 DIDO1 KIFC2 SLC7A1 AFM RPL27 BLMH SLC25A41 ALDH9A1 DNAJC5 P4HB SERPINA5 ITGA4 DLAT ANXA6 PSMD14 HSPE1 TUBG1 RANBP2 GARS1 SNAP23 SLC2A3 MACROH2A1 B2M POLR3D CYB5R3 C3 S100A10 KRT5 UBA52 MMP2 YWHAZ KLHL1 RACK1 HSP90AB1 ITGB5 LDHB RAB6C PXDN CLU PHB2 UBAC2 CHIA CAT ITGB2 VCL GANAB PZP RHEB PSMB8 PSMD7 SVEP1 CCT8 COL13A1 ZNF675 PSMD13 COPS6 PLOD1 MYL12B RPS9 ARF3 NPTN HLA-A LMNA ARHGAP1 SLC16A3 MSH3 CCT6B CSPG4 DIP2B H2AC20 FSCN1 PARVB SOD3 CFAP100 KRT32 ITGA6 RPL24 EIF4A2 SEPTIN2 PKM KRT2 JMJD1C FBLN1 ASB2 ENO1 OR8D1 CCT3 KIRREL1 H2AC1 AHSG RPL18 PSME1 ARPC4 MDH1 STK33 IGSF8 EIF3H GNAI2 RPS3A IQGAP1 SRCAP PGAM1 BHLHA15 CFAP184 HTRA1 APOB ATP1B3 GNG12 ACTA1 RPL12 PSMB2 HMGB1 TSPAN6 COMMD10 CAP1 FGB KRT6A RPLP1 TTYH3 TSPAN15 TFRC H2AZ2 RPS10 PDP2 NUCLEOLIN RPL7 TANGO6 MAST2 CRTAP RAB8A VTN OLFML3 SRC STIP1 SLC44A1 MATN2 GALK1 S100A9 MAP10 NCALD ARR3 EEF2 RPL22 EVA1A SYPL1 SH3BP2 PRDX2 SERPINF1 SPICE1 FITM2 VPS37C VPS37B SLC39A10 HSBP1 FLNA EEF1D AHNAK ACTB B4GALT5 RPL8 SEPTIN8 LUM PRSS1 TECPR2 NBEAL2 HSP90AA1 RAB7A LOXL4 SLC2A1 PSMD2 EMILIN1 LAMB1 BTD CD276 CALR BROX IBSP SGO1 GOLGA7 RTN4 UBE2NL RPS2 PRKDC TC2N F5 MYADM RPS7 C6 CEP89 EIF5AL1 H3-5 RPL6 GSN CCDC80 H3-7 THY1 LAMA5 SLC25A6 APOE TMEM33 HNRNPD WWC2 CANX LHCGR PCDHGC3 GNB1 CYSTM1 INTU IDH1 TARS3 AP2A1 ALB PSMD11 LAMC1 GSTP1 WDR1 AIMP2 PLXNB2 FLOT1 RAP2B LGALS3BP EHD2 APOA1 PFN1 RAB6B GSTA1 MRC2 VWA3B DNAH2 H3C13 SORBS1 PRDX1 PSMA2 RPS8 TMEM109 PSMA4 TPP2 IRF5 PTGR1 SLC44A2 CLSTN1 DNPEP ALDOC AGRN CD82 IPO5 CAVIN1 CDC42 FAM149A TNC ANXA11 TSPAN4 TUBA1B C7 NACA RAP1B RPSA MAP4K4 ZFR2 DDAH1 HSP90B1 CD81 ANXA4 LOXL3 RPS23 PSMC2 XPO4 RRAS BRCA1 LPGAT1 KARS1 RPL26 TUBB1 SEMA3C PSAP MYH9 CD109 SPARC SERPINE1 LAMP1 NECAP1 PURA RPS26 PARP1 SERPINH1 ARRDC1 CCT4 RAB10 RPS16 CAB39 ALDOA LTF F9 SMPDL3B PHB1 HSPB1 HSPG2 PPIA PDCD6IP HNRNPA1L2 DARS1 PSMD3 LBP C4A RPS4X YWHAE RUVBL2 TTR ITGAV MVB12A SERPINA1 PLSCR3 PODXL ATP5F1A RAB1A MMP14 SPP2 DDB1 XRCC6 NFKBIZ H2BC18 TOLLIP RPS13 RALA KRT9 TAGLN2 ANXA8L1 LRP1 CTSD NRP1 ARPC1B CDC16 SLC1A4 H1-10 HP1BP3 PSMB3 ATP8A1 KNG1 RUNDC3A CSN1S1 IST1 GNAI3 C1QA CNDP2 CFB RAB11B ECE1 RPS3 VCP GAPDH TSPAN9 SLC7A5 BMP15 CPNE3 TCP1 PSMB5 COL3A1 SHMT2 RPLP0 CD47 CSN3 MYOF YKT6 EIF4A1 TBXAS1 ATP5F1B SLC26A3 HBD IDH3G PSMB1 CD44 TUBA4A PRDX5 NRP2 TRIM58 ITGA3 TUBB TKT GPI BSG ANXA5 COL5A1 C1QBP TGFBI GSTM1 RAB14 UBA1 TOP1 EIF3F PLD3 SLC16A11 NEB SERPINA6 ITGA5 MYL6 SERPIND1 C9 GMIP ATP6V1A NCSTN C1S SUN3 H1-1 COL4A6 ENPP1 PPP1CA EHD4 EHD1 ANPEP LRP2 CD59 FTH1 ATP1B1 A1BG ASS1 BRD9 RFX7 PSME3 CS KPNB1 CCT6A NUDT14 FN1 VASP HBA2 CD63 G6PD PSMA7 ANGPTL2 ADGRE5 POSTN SAR1A PTGFRN NAP1L1 LDHA CD9 SNRPD1 SERPINE2 RPS15A HSPA1B RHOG HSPD1 DES THBS2 HAPLN1 VAMP7 TG DERA ENG FASN F2 F13A1 AP2B1 RPN2 PROSER3 COL1A1 CCT2 GNAS ADGRV1 FAM186B AGT BLVRB KRT10 SULT1E1 SDCBP RGN H1-2 DPYSL2 STMN1 PLAU RUVBL1 PRSS3 ADAM10 LGALS1 EGFR ACTBL2 ATP6V1E1 RGS20 SCN2A VDAC1 XRCC3 CFTR NCKAP1 HPX POTEJ ARF6 DAPL1 BANF1 PGK1 PRSS23 COL18A1 AIF1L ITIH3 ACO1 PSMA6 NID2 YWHAB OTOA HNRNPC RPL7A RAB19 ALCAM EIF3D PSMD6 SLC1A5 CCDC86 ITIH4 FTL CLEC11A BGN H3-3B PLAAT2 VIM GRM3 EIF2B2 SSBP1 YWHAG FLOT2 CCN1 ANKRD65 GPC1 PARD3 ITIH2 PPP2CB PROCR CAV1 PSMA3 PSMD8 RGS1 RGS9BP TNFRSF10A CORO1C STXBP3 CFL1 EEF1G MYOC YWHAQ THBS1 EHD3 MVK NQO1 SERPINA7 EPHA2 ARPC3 EIF3CL TPBG FGG DCXR ITGA2 ACTN1 IGFALS CCDC120 JCHAIN ZSWIM9 KRT1 ABCC4 P3H1 SLC3A2 ACTR3 H1-4 HBB MAP1B PSMA1 ITGB1 EZR ADIPOQ BMP1 RPL14 FSIP2 SAFB2 TSTD1 COL6A1 NID1 ALKBH3 SNRPE AFP MDH2 GJC1 CFH AHCY RPS20 ATP5PD PDIA3 MYL9 GPC6 RPL11 KRT14 PSMC3 CCT7 GATC AMBP NUP85 PDCD6 ASXL2 GNAI1 DHX8 MSN NOTCH2 FAP A2M ITIH1 ENO3 RAB5C H1-5 H2BC15 SLC39A14 S100A8 C1QB CXADR ADGRL2 RABGGTB FETUB ALDH16A1 TF NME2 SIGLEC16 GC CD151 PTK7 PDIA6 SLC25A5 NRAS ANXA2 MFGE8 RAB2B PSMC5 NME1 EDIL3 PRDX6 TSPAN14 EIF3L GNA13 TBC1D8B HNRNPH1 MVP TPI1 YBX1 SNRPD3 RAC1 EEF1A1 XRCC5 SPN PPIB CLTC APOA2 PYGB APOM THBS3 SPON1 EIF3A PIK3CA EEF1B2 PDGFRB RPS18 ZNF317 COLEC11 RALB CD70 CPNE1 SERPINC1 HSPA1A COMMD9 RPL4 SKAP2 PYGL ANXA1 H2AC6 ANKRD37 AKR1B1 STARD13 EIF3M SCAMP3 ARPC2
Column: JEV2-14-e70177-s004.xlsx-Sheet1-Gene_Name

Genes (16): PCDHGC3 COL13A1 PLAAT2 TANGO6 LRP2 LHCGR FITM2 ENPP1 GJC1 TNFRSF10A RGS9BP SLC16A11 EVA1A KIRREL1 GRM3 OR8D1
Column: JEV2-14-e70177-s002.xlsx-Proteins-Gene_name

Paper: PMC12508281
